Paper: PMC7900021
Source: Rummagene, which extracts columns of genes from supplementary tables. Genes are given as human symbols even where the study used another organism, and not in the table's order.

Column: 13577_2020_Article_451.nxml--Gene_symbol
Caption: highest number of miRNAs was found for HNRNPA0 counting 2579 Id miRNA, but only **4**  Characterization of selected miRNA based on target scanCYR61WT-1TSPYL5HNRNPA0BCL2L2BAK1
Genes (7): BCL2L2, BAK1, PRB3, WT1, CCN1, HNRNPA0, TSPYL5

Column: 13577_2020_Article_451.nxml--Gene
Caption: highest number of miRNAs was found for HNRNPA0 counting 2579 Id miRNA, but only **4**  Characterization of selected miRNA based on target scanCYR61WT-1TSPYL5HNRNPA0BCL2L2BAK1
Genes (6): BAK1, TSPYL5, CCN1, BCL2L2, WT1, HNRNPA0
